Paper: PMC12181799
Gene lists read by software from the paper's tables and supplementary files (Rummagene). Names were converted to human gene symbols, whatever the organism studied; row order is not kept.

Column: FSB2-39-e70756.nxml-TABLE_2-Gene
Genes (5): FTH1, NCOA4, SLC7A11, GPX4, GAPDH
